Paper: PMC11961738
Source: Rummagene, which extracts columns of genes from supplementary tables. Genes are given as human symbols even where the study used another organism, and not in the table's order.

Column: 42003_2025_7944_MOESM1_ESM.docx-1-fetus-specific_enterocyte_lineage_genes
Genes (153): ACP5, ACTG1, AGR2, AGT, ANXA13, ANXA4, APOA1, APOC2, ARID5B, ARL15, ARLN, ASAH1, ASS1, ATP11A, ATP1B3, ATP5MC2, ATP6V0C, ATP6V0E1, ATP6V1F, BDH2, BMP2K, BTF3, CAPN3, CD63, CD68, CDKN1C, CEL, CHCHD2, CLDN4, CLIC1, COL6A1, COX7A2L, CPVL, CTSA, CTSB, CTSH, CYP2W1, DAB2, DBI, DHRS7, DST, DUSP6, EEF1A1, EEF1B2, EEF1G, EFNA1, EIF1, ETHE1, F10, FABP5, FBL, FBXO2, FNIP2, FOXP1, FTL, FXYD3, G0S2, GAB1, GABARAP, GAPDH, GCHFR, GDF15, GLMP, GLS, GNG5, GNS, GOLT1A, GRINA, GRN, GSE1, GSTO1, GTF2IRD1, H3-3A, HADH, HEXB, HINT1, HMGA1, HMGB1, HNRNPA1, HSD17B14, HSP90AB1, IFI30, IMPDH2, LDHB, LGALS3, LGMN, MAMDC4, MARCKSL1, MAX, MELTF, MIF, MST1, MTHFS, MXRA8, MYC, MYL9, NACA, NAP1L1, NEU1, NME1, NME2, NME4, NOP10, NPC2, NPM1, NR0B2, OLFM3, PABPC1, PDE3A, PDE3B, PGCKA1, PIM1, PLPP3, PPP1R9A, PRSS8, PTMA, RAB1A, RAB29, RACK1, RAN, RARRES1, RNASEK, RPL13, RPL18, RPSA, S100A10, S100A11, SAT2, SCPEP1, SCT, SELENOP, SERPINA1, SMIM1, SMLR1, SNRPE, SNX3, STMN1, SULT2A1, TDP2, THRB, TKT, TMEM256, TMEM92, TPP1, TPT1, TTR, TUBA1B, TUBB, TXN, UGCG, UPK3A, WWOX, YBX1

Column: 42003_2025_7944_MOESM1_ESM.docx-1-adult-specific_enterocyte_lineage_genes
Genes (27): ACE, ACSL5, ALDOB, ANPEP, APOA4, CDHR2, CDHR5, CES2, CIDEC, CREB3L3, CTSD, CYP3A4, DGAT1, DMBT1, FABP2, GDA, GPX2, MGAM, MME, MYO15B, OLFM4, PHGR1, PPP1R1B, PRAP1, REG1A, SLC5A1, SLC6A19

Column: 42003_2025_7944_MOESM1_ESM.docx-2-Age-dependent_gene
Genes (218): AAK1, ABCA5, ABCB1, ABHD17C, ABHD3, ACE, ACSL5, AKAP19, AKR1B10, AKR1C3, AKR7A3, ALPI, AOC1, APOL6, ARFGAP3, ARHGAP27, ARL14, B2M, BCAR1, BCL2L1, BCL2L15, BCL3, BIRC3, C3orf85, CADPS2, CD58, CD74, CDA, CDCP1, CDHR2, CDHR5, CEACAM1, CHMP4B, CIDEC, CISD3, CLMN, COMTD1, COQ10B, COXFA4L3, CPEB3, CREB3L3, CTSS, CWC25, CYBRD1, CYP2J2, CYP3A4, CYP3A5, CYP4F12, CYSTM1, DEGS2, DGKD, DHRS4, DNAJA2, EDN3, EEIG1, EFHD2, EGLN3, ELF3, EMB, EMP1, ENTPD7, EPHA2, EPS8, EPS8L3, ETS2, FA2H, FABP6, FAHD2A, FAM3D, FBP1, FHIP1A, FHL2, FKBP2, GAB2, GADD45B, GALNT6, GBP2, GBP3, GCNT3, GLRX, GPI, GSDMB, GUCA2A, HGD, HHLA2, HIVEP2, HKDC1, HLA-A, HLA-B, HLA-C, HLA-DMB, HLA-DPA1, HLA-DRA, HLA-E, HLA-F, HNRNPAB, IFI27, IL32, IMPA1, IRF1, ISG15, ISG20, ITGA6, ITGB4, JOSD2, KCNJ13, KCNK1, KCNK5, KCNQ1, KHK, KIF16B, KIF3B, LGALS4, LIPH, LTBR, MAP1LC3A, MAP2K3, MATN2, MFSD2A, MICAL2, MME, MMP24OS, MOGAT2, MUC17, MVP, MX1, MXD1, MYO15B, MYO1E, MYO7B, NABP1, NCOR2, NGEF, NR1H4, OGDH, OLFM4, OPTN, PARP14, PCK1, PDZD8, PDZK1, PELI1, PFKP, PHGR1, PHLDA2, PHLPP2, PIGR, PLAAT4, PLEC, PLXNA2, PMP22, PNPLA2, PPP1R14D, PRAP1, PRKCE, PRRG4, PSMB9, PSME2, PTPRR, RAPH1, RESF1, RETREG1, RETSAT, RHPN2, RNF157, RPS6KA1, RPS6KA5, S100A6, SAMD4A, SDC1, SDCBP2, SEMA3B, SERINC2, SESTD1, SFN, SGK1, SGMS2, SLC13A1, SLC20A2, SLC23A1, SLC25A25, SLC28A2, SLC35B1, SLC5A1, SLC5A9, SLC6A19, SLC6A20, SMIM22, SMIM31, SMPDL3A, ST14, STAP2, SULT1A1, SULT1A2, TBX3, TEN1, TGOLN2, THSD4, TLDC2, TM4SF20, TM6SF2, TMC5, TMCC3, TMEM150B, TMEM236, TMEM253, TMEM54, TNFRSF1A, TREH, TUBA1C, TULP4, UBR4, UGT2A3, UGT2B7, VDR, VKORC1, ZBTB7A, ZDHHC3

Column: 42003_2025_7944_MOESM2_ESM.xlsx-Fig_3c-3c_Z-score_of_adult_enterocyte_marker_gene; 42003_2025_7944_MOESM2_ESM.xlsx-Fig_4c-4c_mRNA_expression; 42003_2025_7944_MOESM2_ESM.xlsx-Fig_4i-4i_mRNA_expression; 42003_2025_7944_MOESM2_ESM.xlsx-Fig_4j-4j_mRNA_expression; 42003_2025_7944_MOESM2_ESM.xlsx-Fig_5c-5c_mRNA_expression
Genes (5): ABTB2, LCT, SLC46A1, THSD4, TM4SF20

Column: 42003_2025_7944_MOESM2_ESM.xlsx-Fig_5b-5b_mRNA_expression
Genes (5): SMAD2, SMAD3, SMAD4, TGFB1, TGFBR2

Column: 42003_2025_7944_MOESM2_ESM.xlsx-Fig_5e-5e_mRNA_expression
Genes (18): ABTB2, ACSL5, ANPEP, APOB, CFTR, CLDN1, LCT, SLC12A2, SLC1A1, SLC26A3, SLC27A4, SLC46A1, SLC6A19, SLC6A6, THSD4, TJP1, TM4SF20, TMPRSS15
